Paper: PMC9133907
Gene lists read by software from the paper's tables and supplementary files (Rummagene). Names were converted to human gene symbols, whatever the organism studied; row order is not kept.

Column: Table1.DOCX-0-Supplementary_Table_S1_The_total_of_22_genes_were_screened_from_ImmuneScoreH_vs_ImmuneScoreL
Caption: Click here for additional data file
Genes (7): DCSTAMP IBSP MMP9 OCSTAMP PTPRN SIRPG SPP1

Column: Table1.DOCX-0-Supplementary_Table_S1_The_total_of_22_genes_were_screened_from_ImmuneScoreH_vs_ImmuneScoreL_1
Caption: Click here for additional data file
Genes (7): ATP6V0D2 CD96 COL5A3 MMP8 PYHIN1 TIGIT TMEM114

Column: Table1.DOCX-2-Unnamed_0
Caption: Click here for additional data file
Genes (5): CD96 IBSP PYHIN1 SIRPG TIGIT

Column: Table1.DOCX-5-Unnamed_0
Caption: Click here for additional data file
Genes (10): CCL4 CCL5 CCR5 CXCL10 CXCL11 CXCL13 CXCL9 CXCR3 CXCR6 XCL2

Column: Table1.DOCX-6-Unnamed_0
Caption: Click here for additional data file
Genes (17): HFE HLA-B HLA-C HLA-DMA HLA-DMB HLA-DOA HLA-DOB HLA-DPA1 HLA-DPB1 HLA-DQA1 HLA-DQB1 HLA-DRA HLA-DRB1 HLA-DRB5 HLA-E HLA-F HLA-G

Column: Table1.DOCX-7-Unnamed_0
Caption: Click here for additional data file
Genes (25): BTLA BTN3A1 BTN3A2 CCL5 CD27 CD274 CD276 CD28 CD40 CD40LG CTLA4 CXCL10 CXCL9 GZMA ICOS ICOSLG IDO1 IFNG IL2RA KIR2DL1 LAG3 PDCD1 PRF1 SLAMF7 TNFRSF14
